Paper: PMC8324949
Gene lists read by software from the paper's tables and supplementary files (Rummagene). Names were converted to human gene symbols, whatever the organism studied; row order is not kept.

Column: mmc1.docx-0-Gene
Caption: Supplementary data 1
Genes (6): TWIST1, ACTB, BCL2, CDH1, BAX, CDH2
